Paper: PMC12650912
Source: Rummagene, which extracts columns of genes from supplementary tables. Genes are given as human symbols even where the study used another organism, and not in the table's order.

Column: cimb-47-00902.nxml-Table_1-Gene
Genes (6): CXCR4, FLT1, FLT4, KDR, KITLG, VEGFA
